Source: Rummagene, which extracts columns of genes from supplementary tables. Genes are given as human symbols even where the study used another organism, and not in the table's order.

Genes (20): ACOT8 CD40 KIT LY75 RBMS1 SLC2A10 TNNC2 TRAPPC2B VN1R1 ZNF134 ZNF17 ZNF304 ZNF419 ZNF530 ZNF543 ZNF544 ZNF547 ZNF548 ZNF749 ZSWIM1
Column: BRB3-15-e70586-s008.xlsx-ST12-Unnamed_1

Paper: PMC12134489
